Paper: PMC8967157
Gene lists read by software from the paper's tables and supplementary files (Rummagene). Names were converted to human gene symbols, whatever the organism studied; row order is not kept.

Column: fphar-13-872912.nxml--Gene
Caption: in accord with the manufacturer’s protocol. The sequences of specific primers were shown in **Table 1**  Primer sequences for relative qRT-PCR analysisCOL1A1COL1A2COL3A1MMP1aMMP3MMP9GAPDH
Genes (6): COL1A1, COL1A2, COL3A1, GAPDH, MMP3, MMP9
